Source: Rummagene, which extracts columns of genes from supplementary tables. Genes are given as human symbols even where the study used another organism, and not in the table's order.

Genes (340): MARCHF3, LRRIQ3, OSR1, UPK3B, PTGES, SLC24A3, LYPD2, SSBP3, SGK2, LXN, FKBP10, LRG1, TIMP3, S100A2, KIF23, TMEM44, LAMA2, NME7, ANKS6, TAT, CCDC134, MUC5B, PALLD, SH3GLB2, ASIC3, CDC42BPA, SYT8, PHTF1, SH3TC2, CAPN5, KCTD15, UTS2B, ZNF606, WTIP, C1QL1, SOX15, PRRT1, MGP, TPBG, GLIS3, ANXA3, WDR72, RPA4, ABCB8, SULT1A2, CEP162, ZHX1-C8orf76, GSDMC, TMPRSS13, TMEM63C, TNNC1, RUSC1, CEP43, ELMOD3, SCGB1A1, FDFT1, DCT, PIGQ, KCNQ3, CC2D1B, SLC9A4, PTK6, SLC9A2, HSPB8, BRD3OS, CEMIP, ATOH8, GSTA4, RNF207, PKIG, ZBTB16, MUC13, GLS2, MALRD1, PDGFRL, UNC5C, TIPE3, CETN2, GABRB2, VASH2, TMPRSS9, NR2F6, ST3GAL4, MTBP, PHKG1, PCDHA4, NRG1, NMBR, ADCY5, HYAL1, RPGR, PTN, SEMA6C, NRG2, EVA1A, ELL3, CRABP2, TMEM86B, AMN, ADARB2, CYP24A1, MLF1, PDE5A, DLGAP1, HRK, ERV3-1, CDKL4, FGFBP3, ATP8B1, STPG1, KRT13, PLSCR2, ATP5MGL, CD38, MICU3, NOS1AP, TRPM4, SPATA7, AQP7, KLHL14, SLC12A2, LKAAEAR1, TULP3, FMOD, MXRA5, AMH, LRRC17, C2orf15, COL4A1, CAVIN2, FUZ, PRKN, SLC28A2, CNTN1, FAM114A1, CEP97, IRS4, GABRE, ZNF630, RORB, BDH1, ELFN2, SLCO2A1, ZMYND12, CELSR3, ABHD11, NPTXR, KHDC4, PCDHGA3, C12orf56, GET4, UCP3, ZNF444, RASD1, EZH2, XYLT2, SCEL, CPA3, NEIL2, ZNF599, KCNE4, VANGL1, ZFHX4, SLC25A14, CDH11, CSPG5, CSPG4, IQCK, KHDC1, TF, RIMKLB, CEP128, ZNF467, TRAM1L1, SPRR3, CEP170B, ABHD16A, ATP6V1G2, NANOS1, OVGP1, SLC38A4, FOXD2, FZD8, EPB42, KIF3A, SLC41A1, WNT5A, CENPM, GABRA4, BAIAP2, PLIN4, NFIA, GCNT3, FOCAD, APELA, PCDHGC4, TRIM52, TCTN1, EFCAB5, NUMBL, ZNF212, ELN, DZIP1L, PHC1, SLC25A10, ANKS1B, PALM2AKAP2, PFN4, DZANK1, SMPD2, TLCD1, SH3YL1, CLCA1, STARD10, COBLL1, IL17RE, PLPPR2, ELF5, ZNF19, PNLDC1, GAS6, SALL4, IL12A, SPOCK3, CITED4, IFT25, GVQW3, TMEM225B, KANSL1L, FBLN2, ANKRD23, ADCY6, BPI, HCAR1, TMEM178B, SYCP2, ZNF20, SEMA4G, TPM1, FAM86B1, THSD7A, TMEM139, MMP10, LY6D, MEST, ST8SIA5, PIP, PLOD2, CD200R1L, PTCH1, DCHS2, KLB, ZNF662, CCDC194, PLEKHH3, BPIFB2, HECTD2, PIERCE2, CACNA1B, TMPRSS11B, GP5, KITLG, PROC, SLC16A4, PWWP3B, NPFF, LRATD2, RADX, SYTL1, SAMD10, GPT, IGFBP4, KRABD3, SLC16A14, ADGRG3, HTRA1, USP6, SMYD3, ZNF346, FBF1, B3GNT4, REXO5, CHSY3, SLC35C1, ASPG, PPP1R1C, CYP2W1, TMT1A, ACKR4, TRIM17, FARP1, TCP11, ZNG1E, PHKA1, SAPCD2, HMGB3, SPATA24, C5orf63, TCTN2, RAET1G, ZSCAN23, SLC9A3, IRAK1BP1, GPR173, C6, STX2, FOXO6, LRRC37A, C19orf33, ZDHHC11B, CDH17, IL36R, MICAL3, PDPR, DMTN, TONSL, PINLYP, EFEMP2, ZNF789, PKHD1L1, GPR137, P3H3, ZSCAN18, EPS8L1, SARM1, ARFIP2, NDFIP2, TAS2R10, TMEM200B, C2orf92, FCRL2, CRTAC1, CYSRT1, CCDC170, MPPED2, GALNT14, HEATR4, TRMT2B, TRIM74, SCRN2
Column: NIHMS1693697-supplement-4.xlsx-Gene_Module_22-A2ML1
Caption: and 40 negative correlations among 24 cell populations and 26 gene modules (Figure 5A; **Table S5**)

Genes (899): LCN12, SCX, ARID3A, ZNF439, IL1R2, HSPA1B, OR52N4, C1QTNF3, RAPGEF4, SFTA2, NBPF14, TMEM45A, ZNF396, SLC29A4, EID3, HSD17B6, TMC3, CCDC175, ZFYVE9, SGCB, ANO2, ECM1, MIGA2, TUBB1, SHPK, CRACR2B, CILP, TBC1D16, SLC10A6, ZNF195, ZNF726, PALM2AKAP2, SCN3B, CAVIN3, PILRB, ERP27, ST6GALNAC6, KRT6A, ADCY7, TTC13, PRB3, TMC7, CHST13, BMP6, PPFIA3, CEBPE, ZNF598, GALNT4, NREP, STK31, SPTLC3, HAS3, GDF9, TENM4, HBB, TSTD3P, TAL1, AVPR2, WRAP73, ZNF589, SLC35H1, SYT1, SMG9, ANKRD13B, IL19, IHO1, RHBDF2, ANKRD34A, IFT88, CEBPD, CCR3, HSD17B1, PLA2G4B, THNSL2, NRXN2, ABLIM2, TMEM80, FBXL2, ZNF446, FCAR, CLDND2, ITGA3, ZSCAN5A, CLDN12, SFTPA1, EIF3CL, ZNF324, ACY1, COCH, PPP1R1A, ASB11, AKAP19, ZNF665, GPR63, TMEM171, CXCL13, KCNH8, UGT3A1, COL14A1, ULK3, KCNH4, C2orf72, SLC35E4, TAS2R60, SHROOM1, LRSAM1, JRK, XKR6, PHLDB2, SPMIP8, SLC5A2, SCGB3A1, MS4A3, HSD17B2, LPAR1, BRME1, CRY2, AQP6, FAM9C, H1-1, GPR37, MSANTD1, FCGR3B, ANO1, MT1E, RABEP2, ZNF564, RAMP2, DRAXIN, GYS2, BFSP1, COL27A1, SLC37A4, COL11A2, ZNF345, QTGAL, PCGF2, C11orf21, GABRR2, ARK2C, ZNF226, MAP3K12, NHLH1, HSD11B2, CR1L, CLEC4D, LHFPL4, TSACC, GPRIN2, ERICH6, KLHL30, GPHRA, POU5F1B, RELT, SLC25A21, VSIG8, PPP1R3F, PWWP3A, PIBF1, SLC35F3, SYCP3, TIA1, FRS3, TESMIN, AK9, PM20D2, VRK3, MMP11, SIRT4, RTKN, ACY3, RNF212, MUTYH, TAMALIN, LARGE1, ECHDC2, DAAM2, IL36G, SLC6A4, LINGO4, PXDN, TYW5, CMBL, RTN4RL1, SMIM17, FBXL8, ZPBP, ZNF669, AGT, GREM2, GPR83, PRSS27, LAMC1, PKP4, INPP5J, SYPL2, DMD, TMEM106A, INCA1, GUCY2F, CACNA1E, CNKSR2, ADGRA2, SEC24D, SHBG, STPG2, TRMT10B, KCNN4, ZNF266, ATF3, FGF11, PCDHA10, TBC1D25, CFAP410, IL23A, CLDN18, NANOG, PREX2, SLC5A9, CBS, ARL17A, KREMEN1, SEMA6D, TPSB2, COG1, H2AC25, BORCS8-MEF2B, FGF9, CAMKMT, GPRASP1, IRX1, CCL26, IFIT1B, CXCL12, MGAM2, GREB1L, DDR2, ZNF550, AKAP8, ISM1, PCSK1N, POC1B-GALNT4, ZNF395, RPS6KL1, CNFN, CPLANE2, PPP1R3C, ZNF26, NPIPB11, TINAGL1, FAM24B, KLHL23, CBX6, MTHFD2L, SLX1B, EYS, ILDR2, POMT2, MMP8, PPIAL4H, PDZD7, ERAP2, MTERF2, KLHL25, COL4A3, MEMO1, CTAGE1, CARNS1, SAA1, PDE8B, FAM194C, NECAB3, SPATA25, SCUBE2, DND1, TELO2, CHML, EXOSC8, PLPP7, CCDC200, ARHGEF1, ZNF385C, ZNF219, LLGL1, LRRC74A, HTR7, ZNF500, MICALL1, PRPF39, ZNF681, PHOSPHO1, PLEKHN1, TAS2R46, ACAD10, LRRC27, MAS1, TREX2, MYO19, ASMT, HBD, RUNX2, ENC1, CADM2, SLC18B1, SH2D4A, ZCWPW2, LILRA1, ZNF713, CCDC183, TMEM138, ALG1L2, SFTPA2, CREB3L4, CARM1, ADAMTS3, CAMK1, COL4A4, ZNF774, SLC27A5, LDLRAD2, FLVCR1, ROS1, FOS, PMEPA1, SOX7, ZNF540, KATNAL1, CYP2R1, CATSPER2, FAM76B, STEAP3, SCGB2B2, PF4, NEMP2, CIMIP2A, H2AC19, ZNF773, CACNG4, TRMT44, ARNT2, COX6B2, ADAT3, OR6K3, COL1A2, GPR137C, HKDC1, FBXL6, SELP, GPC2, SARNP, MGAT4B, HEPH, PRRX1, NPIPA5, CDH5, PRDM11, BCR, PPIAL4A, ALDH8A1, GCOM1, COL15A1, C9orf72, TMEM119, MPP2, GPER1, MISFA, DISP3, AMY2B, PLCD4, EXD3, TRIM58, COQ8B, NDRG4, SETD4, MUC21, FAAH, ETV2, OXER1, SFTPB, COPS7B, SLC22A16, FJX1, ZNF727, TYRO3, KLHL3, PSPN, SFTPC, ANKRD34B, UBE3D, GSTM2, TMEM38A, CEACAM19, RIMBP2, GATD1, EGF, OR8G5, EXOC3L4, DALRD3, PACRGL, FAM181A, CGREF1, CUZD1, C19orf44, RASA3, LMNTD2, SYCE1L, CHODL, KCNK15, RASGRF1, COL23A1, BRSK1, ABCD4, IER5L, ADM, ARHGEF40, DCN, PRKAB2, UNC5CL, KCNMB1, NOX5, ZNF497, IL40, CYP4F11, TNFRSF8, PAM16, LY6G5C, MGST1, PSAT1, ANGPTL4, SNCA, PLVAP, SCHIP1, CDA, CD80, MBOAT7, AMDHD1, CATSPERE, ARG2, MLLT6, FKRP, PGBD1, TMEM92, RASA4, TLE2, PDZK1, BCL6B, WNT10B, RHBDL3, FBXO47, LRIT3, SLFNL1, MESP1, TAS1R3, TAS2R5, RIMKLA, AZU1, TIGD3, CCDC69, MYH7B, IGSF10, ADAMTS7, TMC6, PRSS33, MINDY1, DCAF8, KCNJ2, MDP1, C6orf58, BPIFA1, VWDE, COL4A2, MT1X, AKR1C2, SPTSSB, MXRA7, NR1I2, CA3, ARG1, TRIM25, BEND4, LRFN3, CYYR1, GRID2, CYP27B1, TMED6, CNTNAP1, RNF208, WIF1, MAPK8IP2, KLF1, SGCG, LRRC24, GPLD1, DUSP1, TAS2R41, PCDHGA4, TSKU, LDLRAD3, LILRB3, GOLGA8M, LSS, SULT1A1, DIO2, AHSP, NECAB1, RBFOX2, ZFAND2A, ANKRA2, CLEC18B, SLIT2, KLC3, AKR1B10, STEAP1B, NAT9, CRY1, FAM219B, MAGEF1, DKK3, TPD52, CPAMD8, RAB40B, INPP4A, HMCN1, SLC25A37, SDK2, RHCE, CPLX2, RABGAP1L, ABCB6, CSF3, METRN, ZNF682, ARMC12, ZNF653, GOLGA8N, MPO, HBG2, SPTBN5, S100A16, IL1R1, ZFP2, PI3, ZNF117, AP1S3, TCF7L1, TUBG2, ZNF90, TJP1, MTERF4, HPDL, CATSPER3, GSTM4, HBM, IFT70A, AMZ1, THBS3, SAXO6, KLHL22, CEP72, LPIN3, P2RX6, TEKTIP1, ALAS2, TNFRSF21, GPC6, ZNF75D, OR2C3, C1orf56, ZGPAT, RXRB, LDOC1, KLF15, SORCS2, ABCA7, PTGES3L, FRMD6, FAM222A, PCDHB2, BBS5, INMT, CASKIN1, KCTD16, DRD4, AGAP9, TCN2, DNAH17, CLEC18A, FBN2, PLD2, LAPTM4B, SORCS1, NBPF3, KDM5C, ZNF491, ITFG2, MFSD2B, NDUFAF6, NPIPB12, DCHS1, ARC, FAM153A, MKS1, OGT, NPR3, ZNF44, MAP6D1, CLN8, KLHDC7B, CNIH3, PGBD4, GRK7, GJB2, ZNF648, CORO7, SCLY, LMOD3, RAB40A, RNF182, ZBED5, ZC3H8, PRRX2, SLC67A1, SPATA13, KYAT1, AKAP3, PMF1-BGLAP, EED, SCRN1, PABIR3, FLT3LG, ST18, U2AF1, AVPR1A, CCL3L1, HTR2A, REEP2, CDR2L, RNF31, CDH2, CCER2, ESRRB, ZNF628, SLC23A3, WFDC3, BMP7, GALT, TERB1, EDIL3, SLC4A8, TGFB1I1, SNED1, ZNF764, ZNF718, PRR22, POPDC2, CPT1C, COQ10A, PRRT2, DHCR24, SPATA9, IRAG1, CDK16, SELENOO, RAPGEF3, GRIP1, GSTM3, SLC12A7, SLC22A5, TXK, GAL3ST2, CSRP2, ME1, CARMIL3, SFTPD, LGALS9C, SMIM10L2A, PLEKHA6, TCEA2, MVD, PIF1, MSTN, SHC4, PLS3, ZNF577, BAIAP2L2, ZFP14, GRAMD1B, RAD51AP2, ATRIP, TIMM23B, NCKAP5, DQX1, PRPH2, CTNNA3, HBA1, AKR7L, TMEM272, CD300LD, BCL2L1, NAA80, ADCY3, SPTA1, CCDC9, XDH, HIGD2B, SPIN3, CA1, CAMSAP3, LHFPL7, SLC4A1, TAP2, CACNA1A, PIR, FAAP20, CCNA1, FZD2, CSN1S1, LRRC4C, TRIM31, NRAP, PLSCR3, ZNF415, MPPE1, KCNJ15, MGAM, ADAMTS5, CDKL3, NUAK2, TOP3A, CIMIP2C, WNT5B, WSCD2, C17orf67, SYCP2L, USP35, MAP7D2, SCN7A, RP9, TRPV3, JAM2, FOXA2, COX7A1, LOXL2, ASPSCR1, TBX6, LRRN4CL, EDNRA, EGFL8, KRT1, LZTR1, TLL1, KLHL21, ZNF587B, KLK10, PTPRB, OLIG1, ZC3HAV1L, NHEJ1, PRB4, PCDH19, TSPAN32, ASTL, ABHD18, ENTREP1, SPTB, CYB561D1, JAKMIP3, SLC25A42, GOLGA8H, CST6, USP45, SPINK1, GYPA, CHORDC1, XPNPEP2, CLMB, LOC441239, SLC12A8, HSH2D, RCCD1, NIPSNAP3B, DDIT4, ASPRV1, SCAMP5, NEIL3, SLC22A1, AQP1, CES1, TNS2, ACVR1C, CAPN12, CAPN14, DLK2, LRRC63, RAD54B, DDX51, IQCE, NPHP3, TFPI, HAVCR1, ATP8A2, LGR4, ZNF512B, TBC1D7, CDH24, FZD4, ESAM, PMP22, WASF1, ZFPM1, HPSE2, NOXO1, LOXL1, C8orf58, KIAA0408, AMY1B, AK4, SLIT3, TRPT1, NEB, NEK3, NEU4, FGF13, PSD3, LIMS2, LEAP2, MEX3B, ELANE, ELMOD1, NAPSA, MAFG, VXN, IFT122, CD36, SAMD12, CTRL, SFPQ, TTC36, SYT5, CXCR1, PLGLB2, MMP24, NAPB, MYEOV, IFITM10, FEZ1, WASHC1, MOSPD3, SELENOP, GRB10, ZSCAN20, FDX2, PLPP5, DAB1, COL5A2, DNAH14, HEMGN, KCNK13, MFAP4, BANK1, PYY, PLIN1, ZNF391, CTRB2, AP4M1, DDX17, ALS2, MTRR, DIRAS1, NLRP3, DGKZ, TMEM88, WNT6, GLT1D1, UNC5B, RHBDL1, KRT78, ABCB9, HBA2, PCNX4, NYNRIN, NSMF, KCNIP2, EMID1, ARHGEF17, GTPBP3, SOX6, LOXHD1, TFEB, CEP164, GTF2IRD2B, PON2, RNF227, KCNQ4, RNFT2, ZNF385B, OGG1, PDPN, GPR176
Column: NIHMS1693697-supplement-4.xlsx-Gene_Module_23-AATBC
Caption: and 40 negative correlations among 24 cell populations and 26 gene modules (Figure 5A; **Table S5**)

Genes (332): CLASP1, SHTN1, ZC3H4, LMLN, PRAF2, SIK3, KMT2B, STX1B, FMNL1, MTA1, TBC1D8B, WIZ, ARL10, ATP6V0A1, MED12, DEPDC5, DOCK4, CIC, MNT, VWCE, NBPF26, MICAL1, NBPF10, RAI1, SF1, PLAGL1, ZNF782, RBM14-RBM4, ZNF66, DOCK5, ZNF841, CLSTN1, PLXNB2, TEP1, PPFIBP1, TENT4A, NDE1, DYNC1LI2, CYBRD1, SEC14L1, ANKRD50, POLM, CAD, FRA10AC1, CSK, DYNC1H1, EEF2K, DVL3, POLE, ATAD2B, ZNF354B, DIP2A, DNMT1, AHI1, PLEC, RALGAPA2, NOTCH2, BRPF3, SLC38A7, PTAR1, CIITA, PID1, PBX2, MEF2C, MROH7, ZYX, LMTK2, DOT1L, WDFY2, DGCR8, ZMIZ2, PPP1R10, VSIG10L, TNRC18, PLXNA3, DEAF1, MSTO1, ARHGEF11, MBD5, CCDC9B, ANKRD26, TAB2, WDFY4, INCENP, ZNF664, C6orf136, KDM2A, INTS3, HIP1, PCNX3, KDM6B, USB1, RFX1, LRRC69, GATA3, KLF2, AEBP2, GBA2, RICTOR, RELA, NBPF19, HMGN5, MIDN, TICAM1, PPARGC1B, CTPS1, LRP8, SZT2, NAV1, FBRS, ABTB1, TSPYL2, PHF8, INSR, ERCC6L2, DOK3, CPAP, SEC16A, GPATCH2L, PHF12, RBM48, NBPF11, NXF1, ZNF431, UCP2, PNPLA2, ZNF33A, ANKHD1-EIF4EBP3, FAM135A, ZNF652, CC2D1A, CNNM2, RAVER1, BTAF1, SNRPA1, UNK, DNM2, NHSL1, SMG6, UBE2O, CREB5, ZNF575, SPMIP1, NRF1, KRIT1, DPEP3, ZNF594, GAL3ST4, BICRA, FLRT2, NLGN3, RELCH, LILRB5, CMKLR1, SREBF2, TBC1D2B, REXO1, MYO18A, KCTD13, PRDM15, KDM4A, TAS2R19, TOB1, DTX2, MOV10, TECPR2, SLC23A2, VN1R1, TMEM121B, TRPS1, CLCN6, CEP135, KAT2A, HECTD4, PHF2, NR2C2, PRKD2, FPGT-TNNI3K, NBEAL1, SAMD4B, MDM4, LRBA, IQSEC2, EPC1, PCDHGA9, ZNF275, FLNA, BMF, TTLL5, LRRC3, DPP9, CABIN1, PIK3R5, PTPRJ, MARK2, BAG3, CLN3, ZNF43, CAMK1D, LRRC37B, GBF1, FOXP4, LUC7L3, ELF2, ZNF142, RALGAPA1, PPP1R13L, FBRSL1, TMEM163, CTDP1, RAB11B, NPIPB5, FUS, FHIP2B, CMIP, MARK4, ZNF493, DNMBP, ZBTB5, WWC3, ZNF319, ZNF580, RAB3IL1, NAPEPLD, STAB1, PRR14, SH3PXD2B, ZC3H3, ATOSA, NFXL1, TJAP1, NT5DC4, TGIF2, WDR33, SCAI, EZH1, ZFP36L1, LOC102724594, CDC25B, BAG6, PI4KA, TSC2, NKTR, GPC4, FMN1, ADAMTSL4, ZBED6, GTF3C1, KDM5B, BCL11A, FAM13A, ATG9A, NBPF12, ANKRD52, TSHZ3, DIDO1, HYCC2, NAA16, POU2F2, BRMS1L, FZD5, MAGED1, MKI67, SLX4, MED15, MINK1, BRD2, MTHFR, GAN, ZNF8, EFCAB8, ZNF70, SLC25A35, RIN3, KDM4B, TRA2A, PLBD2, VCAN, TRIM56, KDM7A, KRABD5, KIF2A, SRCAP, CCNT2, ALMS1, NFATC2IP, PRAM1, CASK, MT-ND6, EPG5, JADE3, NBPF9, DOP1B, SRGAP2, NPC1, KCND1, SHPRH, TBC1D17, REV1, AKT1S1, ZFP36, USP49, WNT2B, CLMN, NOTCH1, CDC16, MLXIP, TTC31, SSH2, MLH3, LIMD1, PACS1, SPRED3, TAS2R4, ZNF891, SIPA1L1, CRAMP1, ZHX3, GRAMD1A, ZNF708, HNRNPH1, MGRN1, SF3A2, RFXAP, ALDH1L2, NISCH, PML, DENND1C, FOXRED2, RERE, PTCD3, KCNC3
Column: NIHMS1693697-supplement-4.xlsx-Gene_Module_24-ABCA2
Caption: and 40 negative correlations among 24 cell populations and 26 gene modules (Figure 5A; **Table S5**)

Genes (642): MBTD1, MTX3, ZC3H11A, KLF6, TACC1, AKIRIN2, STAU1, CSNK1D, GOLGB1, ZNF618, FRYL, NCOA2, POM121C, ZFP36L2, CCNYL1, PIK3CB, BRWD1, HUWE1, ZNF609, RNF44, CAMTA2, ZNF236, ZC3H13, TIAL1, MAPRE2, WIPF1, MMP2, PAN3, ABCC1, MAST2, RNF213, R3HDM2, YLPM1, SAFB2, ZBTB37, SKI, AGO4, MLLT10, DAP, GGNBP2, PIKFYVE, CIZ1, CTDNEP1, FAM120B, MYO9B, HIRA, NCOA1, CCP110, GATAD2B, EHBP1, SIRT1, SMARCA2, LIG3, LUZP1, PBRM1, PRRC2C, PRDM2, MTCL2, PDS5B, RUNX1, BTBD7, ATRN, AFF1, AP1G1, INSIG2, PHC3, UTP3, FTO, SPRED2, TNS1, FYCO1, ZFC3H1, RALGAPB, CERT1, RPTOR, NHLRC2, CHAMP1, ZNF865, ACTR2, MTF1, PCIF1, EIF1, SP2, NCOR1, HERC1, MBD6, PLEKHA8, NFIC, APC, THADA, VAMP2, SNRNP200, PRRC2B, DENND1A, VPS13D, ACIN1, ZMYND8, DPP8, AFF4, MT-ND4L, ANP32B, SACS, PLAGL2, VPS13C, CDK5RAP2, TTC17, USP24, OTUD4, ELF1, MAP2K5, DHX33, TRAF6, PLD1, BIRC6, ICE1, BMPR2, BLTP1, RIF1, TPR, CEP295, PIP5K1C, GSE1, TSHZ1, RNPEPL1, ASH1L, ZNF721, TNRC6C, TOP1, RNF38, QSER1, UBN2, SMC1A, ZNF213, SORBS3, MOB3A, PUM2, SLAIN2, RPRD2, ANKRD17, ATXN2, SMC4, NFRKB, RIPOR1, NPRL3, MAP3K2, HIPK2, DENND4A, TTC3, MAML2, MED1, PRR14L, HTT, MT-CYB, RFX7, PRPF8, ZNF852, ANKFY1, MCOLN1, DDX6, BOD1L1, ADNP, VPS13A, BRD10, C2CD3, PCDHGA8, PPM1L, LRCH3, ZNF292, SIMC1, MDN1, HELZ, RMI1, BAZ2A, SNX27, ZNF318, PPARA, LCOR, BDP1, SUPT6H, ASAP1, SON, BAZ2B, RBM41, SCAF11, TMEM214, PCBP1, SAFB, INO80D, RANBP10, RCOR3, PURB, PDE4A, HNRNPUL2, ARHGAP35, ZNF592, SEC24B, MARF1, TMCC1, RBM25, MGA, POGZ, SMNDC1, MT-ND4, TNKS, SYNRG, RNF24, RBMS2, IKZF4, CBFA2T2, GPATCH8, ATXN1L, TCF7L2, FBXO30, MT-CO1, WWP1, PHKB, IQSEC1, ZNHIT6, CTTNBP2NL, MAML3, ZNF326, MED14, UCHL5, HP1BP3, IGIP, ARHGAP26, CDK11B, INO80, MED13L, CHERP, CHD4, ANKRD11, EPS15L1, DMXL2, DROSHA, DDI2, SLC25A36, KMT2A, TRIP12, EXOC6B, TRAPPC9, ABL1, ZNF800, HMBOX1, SYNJ1, MON2, ARID2, TSLIG3B, SCAF4, PSKH1, NOM1, NAF1, MT-CO2, TIMP2, PRR12, ARID1A, UPF3B, APBB1IP, PPP2R5E, HEATR6, BAZ1B, BPTF, POLR2A, USP4, SETD1A, NUP160, PITPNB, ATXN7L1, HNRNPD, FMR1, CRYBG3, ALDH7A1, ZFHX3, PPM1D, ELK4, PHACTR4, WNK1, UBE4B, AKAP11, SYVN1, HERC2, TTBK2, TSLIG3A, GIGYF2, UTP20, HNRNPA2B1, LPP, ZNF384, RBM26, ZCCHC14, MTOR, AGO3, PEAK1, POM121, SPMIP4, DST, ZNF362, KLF7, KMT2C, NFYA, TAF15, PIK3R1, ERCC5, PIK3C2A, ACTMAP, MORC2, ZNF264, LATS1, DLGAP4, ZBTB7A, FEM1C, MKLN1, PABIR2, ZNF585A, KMT2D, MYO9A, CNTRL, SIPA1L3, CDKL5, WASF2, THOC2, DLG1, LARP4B, MPHOSPH8, MYCBP2, MACF1, SYMPK, BRD3, MRTFB, GIT2, TMEM131, CBL, MBTPS2, CNOT1, ZC3H6, PTPN23, ZKSCAN8, EP300, CAMSAP1, ZNF445, SPEN, SUFU, HCFC1, ZNF407, FBXL20, RSF1, KAT6B, DDX42, CHD2, TMEM94, USP14, MAP4, NBPF20, TAF4, PHF21A, MT-ND1, KDM3B, POLR3A, KIF1B, ATP11A, ELMO1, IREB2, FAM120A, SRRM1, DTNBP1, HNRNPM, FNDC3B, OSBP, PGRMC2, ANKRD12, ZZEF1, USF3, TULP4, GAPVD1, SLC12A6, MAML1, NCOA3, MAST3, SRRM2, MT-ATP8, ZNF81, PRRC2A, JARID2, NFAT5, SPCS2, PHF3, ASXL2, UBR4, ZFHX2, NSD1, SIN3A, LRP1, BICRAL, DNMT3A, ENTREP3, PAK2, CSNK2A2, UBE2K, HIPK1, NUFIP2, CCDC82, BRD4, TUBGCP4, FBXO11, MYSM1, NIPBL, LRRK1, PHIP, BRWD3, CBX5, TRIP4, ZNF770, AGO1, STX16, PTPN12, CKAP5, MT-ND2, TAF1, MSL2, PATL1, KMT2E, UACA, DHX36, MEF2D, HNRNPA3, ZMIZ1, RC3H1, SETD1B, UTRN, ATF7IP, DCAF1, PROSER1, ARID4B, GSK3B, KAT6A, SREK1, NSD3, IFNAR1, PPIP5K1, GPR21, TUBGCP3, USP48, SMARCA4, LNPEP, TRIP11, NAA25, IPO8, HIF1AN, ENG, PTPN18, FAM193A, UGGT1, TNRC6B, SUGT1, ATF7, TASOR2, CDK13, NPEPPS, PRMT2IP, GCC2, TRRAP, SETD2, CEP290, NSRP1, MLLT1, NUP214, TET3, PARP1, RAB14, BRAF, CASP8AP2, ILF3, EP400, ATXN1, XAB2, SOS1, SHOC2, UBR5, HNRNPH3, JMJD1C, CHD8, ACVR1, ZBED3, GNAQ, RBM33, CLEC16A, POU2F1, SMG7, NUP188, UBAP2L, VPS13B, PPTC7, SETD5, SCAF8, FOXN3, PCBP2, SOCS5, ARIH1, RTF1, TFCP2, RBM43, EIF2AK2, ATG2B, ZNF37A, REV3L, DDX46, TAOK1, ARID4A, KMT5B, GPRIN3, CNOT4, RAD50, FAM222B, TANC2, RAD54L2, KIF13B, EPB41L2, TCOF1, WDFY3, KCTD9, NUCLEOLIN, EIF5B, PABPC1, ATXN2L, FOXJ2, SUPT7L, MT-ATP6, DICER1, MT-ND5, UBR3, GOLGA4, SRP68, CLIP1, SSH1, PLXND1, TET2, CNOT3, ZFAND3, BCORL1, TARDBP, KPNA3, LARP1, EIF3A, IGF2R, TERF2, DCP1A, ZNF385A, PSMD12, NCOR2, ZNF106, ASXL1, TNRC6A, PRKACA, CPEB3, RBBP6, PCNT, ARHGAP17, SAP130, ITPRIPL2, CNOT6, CDK12, NCOA6, MCM3AP, PPP2R2A, ZMYM3, MIDEAS, SMARCC2, CUX1, IKZF5, WDR26, HEBP1, EMSY, SBNO1, NFATC1, SEC24A, AHNAK, MDC1, TLK1, ERCC6, ZEB2, ANKIB1, SERTAD2, RYBP, USP34, IPO9, IPO11, SPPL3, SEC63, AKAP13, KPNA1, SFT2D2, SNX29, AP2B1, FER, PRKDC, CEP170, TUG1, ARID1B, DIAPH1, DOCK8, CPSF7, HECTD1, ATRX, CREB3L2, HOOK3, ERC1, NF1, ATN1, SMG1, R3HDM1, ZNF621, AKAP9, PPRC1, ELF4, SKAP2, MT-CO3, CCSER2, DGKH, GUF1, TPP1, ETV6, CCNK, NUDT3, WDR7, MARCHF6, GON4L, CPEB2, ZKSCAN1, SF3A1, SUZ12, PPP1R26, XPO7, TGFB1, CHD6, UBXN7, KHSRP, CDK19, CREBBP, NIN, TUT7, RREB1, NEK9
Column: NIHMS1693697-supplement-4.xlsx-Gene_Module_25-AAK1
Caption: and 40 negative correlations among 24 cell populations and 26 gene modules (Figure 5A; **Table S5**)

Genes (453): IMPACT, TMED7, RWDD2A, AP1AR, SLC25A5, ECSCR, NOPCHAP1, RPS12, OPA1, NDUFB9, UTP6, ARL6IP1, OBI1, SLC25A32, ZNHIT3, RPL22, HNRNPH2, MRPL19, DNAJA2, PHLDA3, GOSR1, ST13, RPL7L1, EIF3K, TYW3, TCEA1, NDUFS1, VPS41, ZSCAN31, PHB2, RAB3GAP1, LACTB, DHRS7, HADHB, CYP27A1, ACTR6, UEVLD, EDF1, CFDP1, TRMO, GABARAPL2, RPS5, PARG, MESD, TSPYL1, USP33, FYTTD1, POLK, MARCHF2, RPL8, ACTR8, SMU1, CYSLTR1, FCF1, LTAP1, ATXN10, ANAPC10, UBXN8, HMGCL, RPL24, HSPD1, SET, HMGN1, ERP29, PPA2, OSER1, ZFAND6, MAP2K4, DDX10, REEP5, POLB, STOM, RBM18, LDHB, ARLN, SSB, APMAP, CCDC43, MDFIC, EEF1D, SCO1, VIM, NARS1, UQCRC2, SMIM15, INPP1, EXTL2, CCDC28A, SNF8, ABHD13, PPARG, SNW1, C9orf78, RARS1, RNF13, TIGAR, CPSF2, APH1B, SETD3, RAB4A, ALOX5AP, PPP4R2, COX18, CDK14, PTDSS1, ARMCX3, CHCHD3, CCT8, TMEM128, NDUFB1, PCTP, HAUS2, GMPR2, SNX6, CHLSN, ATP5PO, MCMBP, RPL36, GOLGA5, MPHOSPH10, COG5, UQCRH, TBK1, HACD3, RRN3, RPL21, NOL7, WDR75, CNOT10, EEF1A1, OST4, ATP5MC2, COMMD6, NOL11, OCIAD1, SUPV3L1, RPL31, FAM114A2, M6PR, LIG4, CISD3, WDR89, MRPS27, TXNL1, RMDN2, CASP8, GTF2F2, RETSAT, DARS1, SAR1B, HLTF, SEC11C, NAA20, JTB, DKC1, CAND1, MIER3, RPL41, PHAX, MAP3K7, RMC1, RPSA, TOR1AIP1, PTPRC, LARS1, COX15, DDX18, DDX21, MRPS22, G3BP2, EEF1B2, P4HA1, FAU, ETF1, TOMM7, CAB39, CFAP68, FNTA, CLN5, AGGF1, COPS3, ATP5MG, ZDHHC7, TSN, HSCB, DERL1, CYB5R1, PAFAH2, SERINC1, ZC3H15, LYRM2, REEP3, CINP, NOL10, AZIN1, TAF12, ZNF143, MTREX, CDK7, TOMM70, NDUFC1, RPL35, GDI2, NCF2, TMEM167B, RAB8B, ATP6AP2, NUP54, NAA38, LYPD5, C22orf39, CD63, TFPT, NDUFAF1, ITM2B, THOC7, USP16, HTATIP2, CCT4, PAFAH1B1, NIFK, CANX, FBXO45, DDX50, SARAF, SEC11A, TRAPPC2L, EAF1, DHX9, TFAM, MZT1, ABRAXAS2, RPS18, SWI5, TMED5, TIMMDC1, ELP4, GTPBP4, TMA16, PRPF18, DYNC1I2, ORC5, TMEM14B, MANBA, PARL, CEP76, TNPO3, UBA2, FCGR1A, RPS19, HSPA4, WDR43, CEBPZ, POGK, MFAP3, CCDC90B, COX7C, LTA4H, TMEM256, SMS, NOC3L, FANCL, HACL1, SNRPE, POFUT4, CCT6A, CIAO1, UBLCP1, RPL7, GTF3A, NENF, PNRC2, ALKBH3, RPS14, ATP5MJ, UBE2V2, RPS20, MRFAP1, RPS3A, LYRM1, MRPS33, MED7, ABCE1, SEH1L, AGPAT5, RPS21, MLX, FAHD1, DDX24, ANAPC7, RBBP5, CD300LF, SPART, XRN2, TM2D3, BLOC1S6, DFFA, HDDC3, BRIX1, COP1, LY96, FAM162A, RPL37A, PFDN4, UBA52, CMC2, ZNF2, RPL29, LSM6, ASAH1, MIOS, RTRAF, C2orf69, LIN7C, MRM2, RBIS, NHLRC1, MIX23, TSR1, KRR1, SNRPN, METAP2, PPP6C, CNBP, MCTS1, DCTD, MKRN2, RAB34, NHLRC3, ATP6V1C1, TMA7, VPS26C, UMAD1, RPS13, TRIQK, ATP6V1F, TMEM170A, CRNKL1, RAB6A, COPS9, ANAPC16, LZIC, MOB1A, BROX, HIBADH, CHUK, VPS50, UBE2W, NUDT21, ZCCHC9, UBE2Q1, UQCRB, STAM2, MRPL20, RANBP6, LEPROTL1, MOAP1, NACA, RAP2C, GEMIN6, COX7A2L, XRCC4, RPLP0, SLC30A5, DAP3, RRM2B, SEC62, CLNS1A, TCEAL4, FARSB, RPL34, BAG5, RPL9, MTFR1L, NAE1, ATXN3, GFM1, DOK1, TMEM167A, BEX4, COPRS, PPP2R5C, TATDN1, SSR2, CHP1, TGDS, RPS6KA1, RPS7, RDH14, PCBD1, GGCT, ARL11, ELP2, HSD17B11, SRRD, IKBIP, SH3BGRL, PEBP1, GRSF1, DDIAS, KLHL12, FBXW11, TBC1D23, ARCN1, VTI1B, SUMO2, VPS4B, RMND1, ACTR3, CYRIB, MYDGF, RPS29, ADH5, NECAP1, NDUFB5, YME1L1, TTC27, SCRN3, AHCY, ATPAF1, SERINC3, SMIM7, SFXN4, ZMYND11, BZW1, FAABTP, ISCU, RPL35A, EBAG9, AFTPH, PSMG2, MRS2, SEL1L, CDC37L1, COX11, MRPL33, RAB9A, SSR3, LSM1, ATAD1, CPSF3, PDCL, BCCIP, PFDN5, DHX29, METTL25, EIF3B, KLHL2, MTFMT, LRR1, AMZ2, VMA21, GLRX2
Column: NIHMS1693697-supplement-4.xlsx-Gene_Module_26-AASDHPPT
Caption: and 40 negative correlations among 24 cell populations and 26 gene modules (Figure 5A; **Table S5**)

Paper: PMC8133874 (part 6 of 6)
